Source: Rummagene, which extracts columns of genes from supplementary tables. Genes are given as human symbols even where the study used another organism, and not in the table's order.

Genes (8): SOD1 FAS GAPDH ACD MCAT HADH MMP12 TPI1
Column: marinedrugs-22-00371.nxml-Table_3-Name

Paper: PMC11355499
